Paper: PMC4288364
Source: Rummagene, which extracts columns of genes from supplementary tables. Genes are given as human symbols even where the study used another organism, and not in the table's order.

Column: jcmm0019-0210.nxml--Gene
Caption: of reference genes GAPDH, SDHA and YWHAZ [29]. Primer sequences are listed in Table **1**  Primer sequencesMYCNCCND1EP1EP2EP3EP4GAPDHSDHAWYHAZ
Genes (7): PTGER4, GAPDH, PTGER1, MYCN, SDHA, CCND1, PTGER3
